Gene lists read by software from the paper's tables and supplementary files (Rummagene). Names were converted to human gene symbols, whatever the organism studied; row order is not kept.

Genes (16): AP5S1, BAG3, BBC3, BBS12, BORCS6, CEP85L, DSEL, EFNA4, FOXO1, FZD7, HEY1, HPRT1, IER5, RAB43, TNFRSF19, WIPI1
Column: 00028-2015.nxml--Target
Caption: the most significantly modulated genes was confirmed by qRT-PCR in three SCLC cell lines (**table 2**)  The 21 most significantly modulated genes were selected from microarray analysis comparing treatment with valproic acid plus VAC versus VAC aloneBAG3PUMAPRO2472C18orf4FLJ11168C4orf24C6orf204C6STTES1EFL4DKFZP566F2124FOXO1AFzD7PAELRHERP2HSC40SBBI48RAB41LRRC12TROYWIPI49

Genes (15): AP5S1, BAG3, BBC3, BBS12, BORCS6, CEP85L, DSEL, EFNA4, FOXO1, FZD7, HEY1, IER5, RAB43, TNFRSF19, WIPI1
Column: 00028-2015.nxml--Name

Genes (16): BAG3, BBC3, BBS12, BORCS6, CEP85L, DLX2, DSEL, EFNA4, FOXO1, GPR37, HEY1, IER5, RAB41, SLITRK1, TNFRSF19, WIPI1
Column: 00028-2015.nxml--Common_name

Paper: PMC5005116
